Paper: PMC12314287
Source: Rummagene, which extracts columns of genes from supplementary tables. Genes are given as human symbols even where the study used another organism, and not in the table's order.

Column: fphar-16-1596694.nxml-TABLE_2-Antibody_name
Genes (13): GAPDH, LDHA, BAX, PGK1, HK2, GSDMC, PGAM1, PKM, PFKM, ENO1, GSDMA, GSDME, SLC2A1
